Source: Rummagene, which extracts columns of genes from supplementary tables. Genes are given as human symbols even where the study used another organism, and not in the table's order.

Genes (8): AKT2, AKT3, ERBB2, ERBB3, HIF1A, PIK3R2, VEGFA, VEGFB
Column: 1476-4598-13-9.nxml--Gene_symbol
Caption: the 44 k commercial microarrays, and the differential expression of all genes in SRSF2-over-expressing H**3**  Quantitative RT-PCR validation in SRSF2-over-expressing H358 lung adenocarcinoma cellsGeneHER1/EGFRAKT3HIF1AVEGFA

Paper: PMC3899606
